Paper: PMC7004532
Source: Rummagene, which extracts columns of genes from supplementary tables. Genes are given as human symbols even where the study used another organism, and not in the table's order.

Column: CAS-111-451-s002.xlsx-common_up-Unnamed_1
Caption: expression levels between the samples (P‐values less than 0.05) were selected (shown in Table **S1**)  Click here for additional data file
Genes (41): ACTB, ACTN1, ALCAM, ANKH, ARHGEF3, ATP2B4, CAPN2, CD109, CDC27, CDC50A, CDS2, CENATAC, CMTM6, DHRS3, F2R, FADS1, GCC2, IL13RA1, IRF2BP2, KMT5B, MAP4K4, MID1, MOB1A, NHS, PLK2, PTK2, PTP4A1, RPS27L, RRM2B, S100A6, SBF1, SEC11A, SEMA3C, STK11, TMEM183A, TNFRSF10B, TRIM5, TSPYL1, UBE2D2, UTP14C, ZNF436

Column: CAS-111-451-s002.xlsx-common_down-Unnamed_1
Caption: expression levels between the samples (P‐values less than 0.05) were selected (shown in Table **S1**)  Click here for additional data file
Genes (29): ACTB, ANKH, AXL, BTG3, CENATAC, CLASRP, CPT1A, EIF2B3, EIF3D, FOXN3, GCC2, GPHN, GPX1, KMT5B, LSM3, MRPL13, MRPL27, PANK2, PMF1, PTPA, RRM2B, SCRIB, SFT2D1, TNFRSF10B, TRUB2, TYMS, UBE2D2, WWC1, XPO5

Column: CAS-111-451-s002.xlsx-delta_1st_TAD_only_up-Unnamed_1
Caption: expression levels between the samples (P‐values less than 0.05) were selected (shown in Table **S1**)  Click here for additional data file
Genes (62): ABHD17B, ABL2, ADH5, AGPAT2, AIG1, ARHGEF12, ARIH1, ATIC, BAZ2B, BLCAP, BOK, CALD1, CAP2, CD58, CDIN1, CES2, CHD1L, DAP3, EFNA4, EPB41L2, F2RL1, FAM117B, FRMD6, GBE1, GRB10, HILPDA, INO80, JMJD1C, KCNN4, KLHL5, L2HGDH, LTAP1, MEX3C, MID1, MISP, NBR1, NDFIP1, NUDT14, PDE8A, PDIA4, PFKL, PIGC, PLA2G4B, PRDX5, PSD3, PTPN6, RAPGEF1, RBFOX2, RPS16, RUNX1, S100A11, SCP2, SEPHS1, SLC39A11, SPPL3, STXBP1, SUPT7L, TOPORS, TSPAN5, VAMP3, VPS39, WIPF2

Column: CAS-111-451-s002.xlsx-delta_1st_TAD_only_down-Unnamed_1
Caption: expression levels between the samples (P‐values less than 0.05) were selected (shown in Table **S1**)  Click here for additional data file
Genes (50): ADH5, ATIC, BTG2, CAMLG, CES2, CLTB, CUL5, DAP3, DHX30, EFNA4, ELP2, EPB41L2, FAF1, FBXO5, FEZ2, FLAD1, HILPDA, HMBS, IPPK, LRR1, MCM4, MISP, MRPL11, MRPL21, MYO1B, NELFCD, NF2, POLE2, PPP2R5C, PRMT1, PSD3, PSMD13, RPL32, RPRD1A, RPS16, RPS19, SEPHS1, SMS, SNAPC4, SNRPC, SNU13, SRP68, TRMT112, TSPAN5, UBAP2, UBAP2L, USP7, VAMP3, VPS39, XPO6
